Gene lists read by software from the paper's tables and supplementary files (Rummagene). Names were converted to human gene symbols, whatever the organism studied; row order is not kept.

Genes (12): IFNA1, IL6, IL17A, CCL2, IL1B, IL10, IL1RN, CXCL10, IL7, TNF, VEGFA, IL4
Column: 41366_2022_Article_1187.nxml--Unnamed_0

Paper: PMC9584819
